Gene lists read by software from the paper's tables and supplementary files (Rummagene). Names were converted to human gene symbols, whatever the organism studied; row order is not kept.

Genes (63): ACSS3, ADH1C, ADH5, ADH7, AGBL2, ANKK1, ARHGAP15, ARHGAP40, ARMH4, BANK1, BARHL2, BBX, BCL11B, BRD3, BTN2A2, CACNA1C, CADM2, CNOT4, CSMD3, DGKZ, DPP6, DPYD, DRD2, ERC2, FTO, FURIN, GABRA4, GCKR, HS6ST3, INO80E, INPP4B, KIF2A, KLB, MTTP, MYO15A, NALF1, NCAM1, NF1, NOL4L, OPRM1, PDE11A, PDE4B, PLCL2, POR, PPP6C, PPTC7, QKI, RASIP1, RPS6KA4, RUNX1T1, SEMA6D, SLC39A8, SLC4A8, SORL1, SPHKAP, SSH2, TCF4, TMPRSS5, USP4, VRK2, XPO7, ZNF184, ZNF804A
Column: NIHMS2161994-supplement-2.xlsx-ST34-Unnamed_12

Genes (41): ACTN3, ADCY2, ANK3, BCL11B, BLTP1, BTN2A1, CACNA1C, CERS6, CNNM4, CUL4A, DOCK2, FADS2, FKBP2, FURIN, GABBR1, GRIN2A, HAPSTR1, HDAC5, HOMER2, KCNB1, MAD1L1, OSBPL2, PACS1, PBRM1, PLEC, RBPJL, RPL13, RPS6KA2, SHANK2, SLC25A17, SP4, SRPK2, SSBP2, STARD9, STK4, SYNE1, THRA, THSD7A, TRANK1, XPNPEP1, ZSCAN2
Column: NIHMS2161994-supplement-2.xlsx-ST35-Unnamed_12

Genes (104): AKAP6, AKT3, ALMS1, AP3B2, ARHGAP44, ATP2A2, ATXN7, BCL11B, BRINP2, BTN3A2, C2orf69, CACNA1C, CACNA1I, CACNB2, CARMIL1, CHRNA5, CNNM2, CNTN4, CREB3L1, CSMD1, CUL3, DGKI, DLX1, DPYD, DRD2, EIF5, EPN2, EPPK1, FHIT, FURIN, GALNT10, GATAD2A, GLB1L2, GMEB1, GPM6A, GRIN2A, GRM3, H4C8, HCN1, HSPA9, IGSF9B, IMMP2L, IP6K3, IRF3, ITIH1, KANSL1, KCNB1, KCNG2, KLF12, KLF6, LPCAT4, MAD1L1, MAP1A, MLN, MMP16, MPHOSPH9, MYBPC3, NAB2, NEK1, NRGN, NT5C2, OPCML, PAK6, PCGF3, PLCH2, PLCL2, POM121L2, PPP1R13B, PPP1R16B, PRKD1, PTPRF, QPCT, R3HDM2, RBM26, RERE, RGS6, RIMS1, SEPTIN3, SLC17A1, SLC39A8, SLCO6A1, SNAP91, SNORC, SP1, SPATS2L, SPG7, STAG1, SYNGAP1, TAOK2, TBC1D15, TBC1D5, TCF4, TRANK1, TRPM6, TSNARE1, VPS45, VRK2, ZDHHC2, ZEB2, ZNF536, ZNF804A, ZNF823, ZSCAN2, ZSWIM6
Column: NIHMS2161994-supplement-2.xlsx-ST36-Unnamed_12

Paper: PMC13088903
